Source: Rummagene, which extracts columns of genes from supplementary tables. Genes are given as human symbols even where the study used another organism, and not in the table's order.

Genes (1545): AACS, AARS2, AASDH, ABCA5, ABCB9, ABCC10, ABHD11, ABHD14A-ACY1, ABHD18, ABHD4, ABLIM1, ACAA1, ACACA, ACACB, ACAD10, ACOT4, ACOT8, ACOX1, ACSF3, ACSL3, ACSS2, ACTN1, ACTR1A, ACY1, ACYP2, ADAM15, ADAM22, ADAM8, ADAMTS13, ADAMTS19, ADAMTSL5, ADAP1, ADARB1, ADCK5, ADD1, ADGRB1, ADGRV1, ADK, ADNP, ADPGK, AGAP2, AGAP3, AGBL2, AGPAT2, AGR3, AGRN, AHI1, AKAP9, AKIP1, AKR1A1, AKR7A2, AKT1, AKT2, ALDH3A2, ALDH3B2, ALDH6A1, ALDOC, ALG1, ALG11, ALG13, ALG8, ALKBH4, ALKBH6, AMDHD2, AMOTL1, ANAPC10, ANAPC11, ANKAR, ANKIB1, ANKMY1, ANKRD11, ANKRD23, ANKRD26, ANKRD36, ANKRD36B, ANKRD52, ANO10, ANO6, ANXA2, ANXA9, AOPEP, AP1M2, AP3S1, AP4M1, AP5Z1, APEH, APH1B, APLP1, APP, APPL1, ARAP1, ARFIP1, ARHGAP17, ARHGAP5, ARHGAP8, ARHGEF10L, ARHGEF25, ARHGEF39, ARID5A, ARIH2, ARL16, ARL5B, ARMC2, ARMC8, ARMC9, ARMH3, ARPC1B, ARRB2, ARVCF, ASCC1, ASCC2, ASH1L, ASIC3, ATF6, ATG13, ATG16L2, ATG2A, ATG7, ATG9A, ATL2, ATM, ATOSA, ATP11A, ATP11C, ATP13A3, ATP2A3, ATP5PB, ATP5PD, ATP9B, ATPAF1, ATR, ATRIP, ATRX, ATXN2, AXIN2, B3GALNT1, B3GALNT2, BABAM1, BABAM2, BAZ2B, BCAP29, BCAR1, BCAS1, BCAS3, BCAS4, BCAT2, BCL11B, BCL2L11, BIRC6, BLTP3B, BLZF1, BMAL1, BMAL2, BOK, BPNT2, BRAT1, BRCA1, BRCA2, BRD9, BRF1, BRIP1, BTBD10, BTG3, BTN2A1, BUD23, C12orf75, C1orf52, C21orf58, C2CD3, C6orf52, C8orf88, C9orf85, CAAP1, CACYBP, CAMK2B, CAMKK2, CAMSAP3, CANT1, CAP2, CAPN7, CARD8, CARMIL1, CARMIL2, CARNMT1, CASD1, CASK, CASP2, CASP3, CCDC126, CCDC138, CCDC14, CCDC15, CCDC24, CCDC25, CCDC34, CCDC63, CCDC66, CCDC78, CCDC85C, CCDC92, CCM2, CCNB1IP1, CCNDBP1, CCNF, CCNL2, CCP110, CD151, CD276, CD44, CD46, CD47, CD59, CDAN1, CDC14B, CDC16, CDC25C, CDC42SE1, CDIN1, CDK10, CDKN3, CELF1, CEMIP2, CENPK, CEP128, CEP135, CEP15, CEP162, CEP192, CEP20, CEP250, CEP57L1, CEP63, CEP70, CEP72, CEP95, CERS4, CFAP44, CFAP92, CHD1, CHD2, CHD8, CHFR, CHID1, CHMP2B, CHORDC1, CHTF18, CHTF8, CHTOP, CKAP5, CKLF, CLCC1, CLCN2, CLCN6, CLEC16A, CLIP1, CLK2, CLN3, CLN6, CLOCK, CMAS, CNIH4, CNOT8, COA8, COL4A5, COP1, COPB2, COPS5, COQ4, COQ8B, CORO1B, COX5B, CPNE1, CPSF4, CRACD, CREB1, CREB3L4, CREM, CRIP2, CRLS1, CROCC, CRTC1, CRTC2, CRYZ, CRYZL1, CSPP1, CTBP2, CTNND1, CTR9, CTSB, CTSC, CUL7, CYB561D1, CYP20A1, CYRIB, DAG1, DAP3, DCAF17, DCAF5, DCBLD1, DCP1B, DCTD, DCUN1D4, DDHD1, DDHD2, DDI2, DDR1, DDX11, DDX39B, DDX42, DDX43, DDX49, DDX5, DDX55, DEDD2, DEF8, DENND10, DENND1B, DENND4B, DENND4C, DENND5A, DFFB, DGKD, DGKH, DHFR, DHPS, DHRS12, DHRS2, DHX35, DIABLO, DIP2B, DLG4, DLX4, DMAC2, DMKN, DMXL2, DNAAF8, DNAH1, DNAJC19, DNAJC24, DNAJC27, DNMT1, DNMT3A, DOCK7, DOK7, DOLPP1, DPAGT1, DPH5, DPH7, DPM1, DPP7, DPP9, DPY19L4, DPY30, DSCC1, DSN1, DSTYK, DTNB, DUSP11, DYRK1A, EARS2, ECE1, ECPAS, ECT2, EED, EEF1D, EFCAB7, EFHC1, EHBP1L1, EHMT1, EI24, EIF2B3, EIF3I, EIF3M, EIF4G1, EIF4G3, ELAPOR1, ELL, ELMO2, ELMOD3, ELOF1, ELP3, EML2, EML3, EMSY, ENKD1, ENOSF1, ENTPD5, ENTPD6, EP400, EPB41, EPB41L1, EPS8L2, ERBB2, ERC1, ERCC6L, ERCC6L2, ERI2, ERICH1, ERMARD, ESPL1, ESR1, ESYT1, ETFA, ETHE1, EVI5, EXD2, EXD3, EXO1, EXOG, EXOSC1, EXOSC7, FAIM, FAM131A, FAM13B, FAM169A, FAM177A1, FAM185A, FAM193B, FAM221A, FAM222A, FAM3A, FAM76A, FAM86B2, FANCA, FANCC, FANCD2, FANCI, FANCL, FANK1, FASTKD1, FBH1, FBRSL1, FBXL12, FBXL19, FBXO27, FBXO31, FBXO4, FBXW11, FBXW4, FDXACB1, FDXR, FGFR2, FGFRL1, FH, FKBP9, FKTN, FLNA, FLOT1, FLRT3, FN1, FNBP1, FNDC3B, FOCAD, FOXN3, FOXP1, FOXRED1, FRMD4A, FRS2, FUZ, FXYD3, FYN, FZD3, GABBR1, GAK, GALK2, GANAB, GAPVD1, GATAD2A, GATD3, GBA1, GBA2, GCAT, GCFC2, GCLC, GCSH, GDE1, GEMIN2, GEMIN6, GFUS, GGA3, GGACT, GGCT, GINS1, GIPC1, GIT2, GMIP, GMPPA, GNPDA2, GNPTAB, GOLGA3, GOLGA4, GOLPH3L, GOLT1A, GPAA1, GPATCH8, GPKOW, GPR137, GRB10, GREB1, GSE1, GTF2H2C, GTF3C2, GTPBP1, GTPBP10, GUCD1, H2AZ2, HACD1, HACE1, HACL1, HAGHL, HAUS8, HBP1, HCFC1, HDAC10, HDAC11, HDAC4, HDDC3, HDHD2, HDHD5, HEATR5B, HEATR6, HECTD4, HELZ, HENMT1, HERC2, HERC3, HEXD, HGS, HIKESHI, HINFP, HIPK1, HLA-DMA, HM13, HMBS, HMG20B, HMGN1, HMGN5, HMGXB4, HMOX2, HNRNPH1, HNRNPLL, HPS3, HPS4, HROB, HSD3B7, HSF4, HSPG2, HTT, IDE, IDNK, IFI27L1, IFRD2, IFT122, IFT22, IGF2BP2, IGSF9, IKBIP, IKBKG, IKZF2, IL17RC, IL17RE, IL4R, IMMP1L, INO80E, INTS4, INVS, IP6K2, IPO13, IPO4, IQCE, IQCH, IRAK4, IRF6, IRF7, IRX4, ISCU, ITGA2B, ITGB1, ITGB1BP1, ITGB4, ITM2C, IVNS1ABP, JADE1, JMJD7-PLA2G4B, KANSL1, KANSL3, KARS1, KATNBL1, KCNK2, KCTD17, KCTD20, KCTD9, KDM1B, KDM3A, KIAA1191, KIF12, KIF16B, KIF23, KIFC3, KLHL24, KLHL25, KLHL5, KLK11, KMT2D, KMT2E, KNL1, KNTC1, KPNA5, KPTN, KRABD2, KRIT1, KSR1, L1CAM, LAD1, LARP1B, LARP4, LCLAT1, LCMT1, LCOR, LETMD1, LIAS, LIMK2, LIN54, LIN7A, LIN7B, LLGL2, LMAN2L, LOC102724159, LOXL1, LPGAT1, LPP, LPXN, LRATD1, LRBA, LRP11, LRP5, LRRC45, LRRC51, LRRC56, LRRC75A, LRRFIP1, LSM14A, LSM5, LSR, LTBP1, LTBP4, LUC7L, LUC7L3, LYN, LYPD6B, LYSMD4, LYST, LZTFL1, MACROH2A1, MAD1L1, MAFG, MAGIX, MAGT1, MAN2B2, MAN2C1, MAP2K5, MAP4K2, MAP4K4, MAPK11, MAPKAPK5, MAPT, MARCHF8, MARF1, MARK3, MATR3, MBD5, MBIP, MBNL2, MCM8, MCM9, MCOLN3, MCRIP2, MCRS1, MDC1, MDH2, MECR, MED15, MED20, MEF2A, MEGF6, MEGF8, MELK, MEMO1, METAP1, METTL26, METTL8, MFAP2, MFF, MFGE8, MFN2, MGLL, MGME1, MIA2, MIA3, MIB2, MIEF1, MIIP, MINDY1, MINDY3, MIOS, MISP, MKNK1, MLLT10, MLLT6, MMP19, MMP24OS, MNAT1, MND1, MNMIP1, MOB3A, MOB4, MOCOS, MOCS1, MOGS, MORC4, MORN1, MOSMO, MPDU1, MPDZ, MPHOSPH9, MPP3, MPPE1, MPV17, MPZL1, MRI1, MRNIP, MROH6, MRPL2, MRPL43, MRPL47, MRPL55, MRPL9, MRPS10, MRPS28, MRPS31, MRRF, MSH2, MTBP, MTERF1, MTERF2, MTFP1, MTHFSD, MTMR12, MTMR14, MTNAP1, MTO1, MTOR, MTRF1, MTRR, MTSS1, MTSS2, MUTYH, MVD, MXI1, MYBL2, MYL12A, MYL6, MYNN, MYO10, N4BP2, N4BP2L2, NAA16, NAB1, NAB2, NADK, NADSYN1, NAE1, NAGA, NAGK, NAP1L4, NAPA, NAPRT, NARS2, NASP, NBDY, NBEAL2, NBN, NBPF1, NBPF3, NBPF8, NCAPG2, NCOA3, NDOR1, NDRG2, NDUFA12, NDUFA8, NDUFAF6, NDUFB6, NDUFC1, NEDD1, NEK3, NEO1, NFATC2IP, NFATC3, NFYC, NHLRC3, NIBAN2, NIF3L1, NIPAL2, NISCH, NKAPD1, NKTR, NME6, NOA1, NOD1, NOMO2, NOMO3, NOP58, NOTCH3, NPIPA1, NPIPA6, NPIPB5, NPLOC4, NPNT, NPTN, NR4A1, NRF1, NRIP1, NSD2, NSL1, NSMCE2, NSMF, NSRP1, NT5C, NT5E, NTAQ1, NTPCR, NUBP2, NUCB2, NUDCD3, NUDT13, NUDT16L1, NUDT9, NUF2, NUMA1, NUMB, NUP107, NUP155, NUP210, NUP214, NUP62, NUP98, OBSCN, OCLN, OCRL, OMA1, OPA1, OPHN1, OPTN, ORC4, OSBP2, OSBPL10, OSBPL1A, OXNAD1, P2RX2, P2RX4, P4HA1, PABPC1L, PABPC4, PACC1, PAFAH1B1, PAK4, PALB2, PAM, PANK1, PAOX, PARD3, PARP6, PARPBP, PATJ, PBX1, PC, PCDH1, PCDH7, PCGF6, PCM1, PCNP, PCSK7, PDCD6, PDE7A, PDP2, PDPK1, PDPR, PDS5A, PDSS2, PEA15, PEDS1, PELI3, PEX2, PFAS, PFDN5, PFKFB4, PGAP1, PGS1, PHC3, PHF11, PHF14, PHF20, PHIP, PHKA2, PHLDB1, PHTF2, PHYKPL, PIBF1, PIGF, PIGK, PIGP, PIGS, PIGT, PIK3C2A, PIK3C2B, PIK3C3, PILRB, PIMREG, PIP4K2C, PLA2G10, PLA2G12A, PLA2G6, PLAA, PLAGL1, PLCB4, PLD3, PLEC, PLEKHA1, PLEKHA8, PLEKHG2, PLEKHG3, PLEKHH3, PLEKHJ1, PLEKHM2, PLOD2, PLPP1, PLSCR1, PMF1, PMM2, PMS1, PNKD, PNPO, POC5, POLD1, POLI, POLL, POLM, POLR2D, POLR3B, POT1, PPA2, PPCDC, PPFIBP1, PPHLN1, PPM1D, PPM1K, PPP1R12C, PPP1R37, PPP3CA, PPP3CB, PPP4R3A, PPP6R2, PPP6R3, PPRC1, PRC1, PRCC, PRDM15, PRDM2, PRDX5, PREP, PREPL, PRKAB2, PRKAG1, PRKAR1A, PRMT7, PROSER1, PROSER2, PRPF38B, PRR11, PRR5-ARHGAP8, PRSS16, PRXL2C, PSMB7, PTDSS2, PTER, PTK2, PTPA, PTPN13, PTPN3, PTPRA, PTPRS, PTS, PUM1, PUM2, PVR, PXN, PXYLP1, PYROXD1, QKI, R3HDM4, RAB26, RAB28, RAB3IP, RAB5IF, RABEP1, RABEPK, RABL2B, RACGAP1, RAD23A, RAD23B, RAD51AP1, RAD51C, RAD51D, RAD54B, RALGAPA1, RALGPS1, RALGPS2, RALY, RANBP10, RANBP17, RAP1A, RAP1B, RAPGEF1, RAPH1, RARA, RARG, RASA4, RASAL1, RASEF, RBBP8NL, RBCK1, RBKS, RBL1, RBM15, RBM25, RBM39, RBSN, RCCD1, RECQL, RECQL5, RELCH, REPS1, RET, REXO1, REXO5, RFC1, RFC2, RGL3, RHBDF2, RHEB, RHOQ, RHOT1, RHPN1, RIN2, RING1, RIPK1, RIPOR3, RMDN1, RMP64, RNF10, RNF121, RNF220, RNF32, RNF34, RNF38, RNF43, RNGTT, RO60, ROGDI, RPA2, RPAIN, RPAP2, RPAP3, RPL17, RPRD1A, RPRD2, RPS19, RPS24, RPS6KB1, RPS6KB2, RPS6KC1, RPS6KL1, RSPRY1, RSRC1, RTN3, RUFY1, RUFY3, RUMY1, SAMD11, SANBR, SAR1B, SARNP, SASH1, SAT1, SCAMP5, SCFD1, SCLT1, SCMH1, SCN8A, SCNN1A, SCRIB, SCUBE2, SDHAF2, SDK1, SDSL, SEC11A, SEC31A, SECISBP2, SELENBP1, SEMA3C, SEMA4C, SENP1, SENP5, SENP7, SEPTIN10, SEPTIN11, SEPTIN2, SEPTIN4, SERPINA5, SERTAD4, SESN2, SESTD1, SETD2, SETD3, SETD6, SETD9, SETDB2, SF1, SF3B3, SF3B6, SFI1, SFXN2, SFXN5, SGCB, SGCG, SGSH, SH2B1, SH3BP2, SH3D19, SH3GLB2, SHF, SHISA5, SIDT1, SIGIRR, SIMC1, SIPA1L3, SIRAL2, SIRT7, SKA2, SKP1, SLC12A2, SLC12A5, SLC16A2, SLC25A19, SLC25A21, SLC25A26, SLC25A30, SLC25A37, SLC25A40, SLC25A43, SLC27A1, SLC29A1, SLC29A3, SLC30A3, SLC35A1, SLC35B3, SLC35D4, SLC36A4, SLC37A4, SLC38A12, SLC38A6, SLC3A2, SLC43A2, SLC52A2, SLC5A6, SLC66A1, SLC67A1, SLC8B1, SLC9A7, SLMAP, SMARCC2, SMARCD3, SMC4, SMC6, SMG5, SMIM29, SMN2, SNAPIN, SNRK, SNX16, SOBP, SOS2, SP3, SPAG1, SPATA20, SPATA7, SPATS2, SPDEF, SPG11, SPG21, SPG7, SPICE1, SPIRE2, SPNS1, SPOUT1, SPPL3, SPRING1, SRCIN1, SREBF2, SREK1IP1, SRP54, SRPK2, SRSF4, SRSF6, SS18, SSBP2, SSBP4, SSH3, SSX2IP, ST6GALNAC6, ST7, ST8SIA6, STAM, STAP2, STARD3, STARD3NL, STAT1, STAT5B, STAT6, STAU2, STK25, STK32C, STK38L, STK4, STRADA, STT3B, STX16, STXBP2, SUGP2, SUMF2, SUN1, SUPT3H, SUPT7L, SURF2, SUSD2, SYNE4, SYNGAP1, SYNGR2, SYNJ2, SYT7, SYTL1, SYTL2, SYTL5, TAB3, TACC2, TAF11, TAF1A, TAF1D, TAF6, TANC2, TANGO2, TANK, TARS2, TASOR, TASOR2, TBC1D1, TBC1D10A, TBC1D12, TBC1D17, TBC1D19, TBC1D31, TBL1XR1, TCERG1, TCF25, TCF7L2, TCFL5, TCHP, TCOF1, TCTN1, TDRD7, TECR, TEDC1, TELO2, TENT4B, TET2, TET3, TEX14, TFIP11, TFPI, THAP5, THOC7, THRAP3, THRB, TIA1, TIMM23B, TIMM50, TIMM8B, TIMMDC1, TIRAP, TKFC, TLE1, TLE4, TLK2, TLN1, TM2D1, TM2D3, TM7SF2, TMA16, TMBIM6, TMC4, TMCC1, TMEM11, TMEM116, TMEM126B, TMEM135, TMEM141, TMEM143, TMEM144, TMEM14B, TMEM161A, TMEM167A, TMEM167B, TMEM168, TMEM177, TMEM18, TMEM184B, TMEM201, TMEM214, TMEM230, TMEM243, TMEM245, TMEM263, TMEM39B, TMEM50B, TMEM62, TMEM63A, TMEM68, TMEM69, TMEM94, TMTC3, TMUB2, TMX3, TNFRSF25, TNK2, TNRC18, TOGARAM1, TOM1, TOP1MT, TOP6BL, TOR2A, TP53I11, TPCN2, TPD52, TPD52L1, TPM2, TPRA1, TPTE, TRAPPC12, TRAPPC13, TRAPPC2, TRAPPC6B, TRAPPC9, TRERF1, TRIM16, TRIM26, TRIM3, TRIM37, TRIM39, TRIM41, TRIM5, TRIM66, TRIQK, TRMT10A, TROAP, TRPM4, TRPS1, TRPT1, TSC2, TSC22D2, TSEN2, TSLIG1, TSPAN14, TSPAN4, TTC23, TTC3, TTC6, TTF2, TTL, TTLL11, TUBD1, TUBE1, TUBGCP5, TUT4, TVP23C, TVP23C-CDRT4, TXNDC17, TYK2, TYW1, TYW3, U2AF1, UAP1L1, UBE2C, UBE2D3, UBE2F, UBE2G1, UBE2I, UBE2Q2, UBE2S, UBE2T, UBE2V1, UBE3D, UBE4A, UBFD1, UBN1, UBN2, UBOX5, UBR3, UBXN11, UBXN7, UCHL5, UFD1, UGGT2, UHRF2, UMPS, UPF3A, URGCP, UROS, USF1, USO1, USP21, USP25, USP28, USP3, USP30, USP32, USP45, USP48, USP8, UTP23, VCF1, VCPKMT, VEGFA, VIPR2, VIRMA, VPS37D, VPS8, VRK2, WARS1, WASHC2C, WASHC3, WBP1, WBP2, WDHD1, WDPCP, WDR20, WDR77, WDR91, WDSUB1, WNK2, XIAP, XPO1, XPO6, XRCC3, XRRA1, YAF2, YBX2, YIF1A, YIPF4, YJU2B, YPEL3, YTHDF3, ZBTB17, ZBTB25, ZBTB35, ZBTB44, ZBTB7B, ZC3H11A, ZC3H13, ZC3H18, ZC3H4, ZCCHC8, ZFAND1, ZFYVE27, ZGRF1, ZHX1, ZMIZ2, ZMYM2, ZMYM5, ZMYM6, ZMYND8, ZNF133, ZNF140, ZNF146, ZNF148, ZNF180, ZNF185, ZNF207, ZNF211, ZNF213, ZNF248, ZNF263, ZNF266, ZNF268, ZNF28, ZNF283, ZNF329, ZNF333, ZNF337, ZNF343, ZNF362, ZNF417, ZNF418, ZNF420, ZNF428, ZNF444, ZNF445, ZNF446, ZNF468, ZNF530, ZNF550, ZNF568, ZNF573, ZNF585B, ZNF618, ZNF627, ZNF641, ZNF654, ZNF680, ZNF7, ZNF708, ZNF713, ZNF721, ZNF737, ZNF782, ZNF800, ZNF862, ZNF875, ZNF92, ZNG1B, ZNG1C, ZNG1E, ZNG1F, ZSWIM7, ZSWIM8
Column: can-25-4971_table_s17_suppst17.xlsx-sgSRSF6_2-SE_MATS_JC-GeneID

Genes (223): ABCF3, ABHD11, ABTB1, ACIN1, ACOT8, ACTB, ADSS1, AFF1, AIRIM, ALAS1, ALKBH1, ALKBH6, ANKHD1, ANKRD13D, AP1G2, APLP1, APPL2, ARID3B, ATF6B, ATP11A, AURKB, BCLAF1, BSDC1, C1orf159, C2CD2L, CAMTA2, CARF, CCDC150, CCDC78, CD151, CD58, CDC16, CDKN3, CKMT1B, CLASP1, CNKSR1, CNOT3, CPLANE1, CPSF4, CRTC2, CTNNB1, DCAF11, DCAF4, DCXR, DDX19A, DDX3X, DEF8, DENND4A, DFFB, DHPS, DMKN, DMPK, DNASE1, DNM1, DPH7, EIF2B4, EIF4A1, ELMO2, EMC9, EP400, ERI2, ERI3, ESRP2, EXOC7, FANCI, FBXL6, FCSK, FOSL2, FUZ, G3BP1, GGA3, GLI4, GORASP1, GPATCH4, GPHRA, GPHRB, GRIP1, GSS, HERC4, HM13, HMG20B, HNRNPC, HPS4, HRAS, HROB, IGSF8, INO80E, INPP5K, IRF3, ISG20, ISYNA1, KCTD15, KDM5B, KIF20B, LMBR1, MAN2A2, MAN2C1, MAPK10, MATK, MCM8, MED6, METTL17, METTL5, MIF4GD, MNMIP1, MOK, MORF4L2, MOV10, MPND, MPPE1, MPV17, MRPS22, MSH5, MUC1, MUTYH, MVD, MYB, MYO19, NADSYN1, NAT9, NCKAP5L, NECAP1, NFKB1, NOC2L, NR1H3, NR4A2, NUP107, NUP188, NUP214, PAAF1, PAM16, PDXDC1, PER3, PGAP2, PHF23, PIERCE1, PIGT, PLAGL1, PLCD4, PLEKHA6, PLXNB2, PPOX, PPP2R2D, PPP4C, PPP6R3, PRXL2B, PTMS, RAB40C, RABL2B, RABL6, RBM39, RFC1, RIC8A, RPAIN, RPS15, RSRC2, RSRP1, RTEL1, RUSC1, SARM1, SBF1, SCAMP5, SDHA, SEMA4A, SEMA4C, SF1, SLC12A9, SLC25A39, SLC25A43, SLC2A11, SLC4A8, SMARCA4, SNX5, SPAG5, SPAG7, SPCS2, ST6GALNAC4, ST6GALNAC6, SUPT20H, TARDBP, TCF3, TCTN1, TDRD3, TENT2, TFIP11, TGFBI, THADA, TM7SF2, TMEM184A, TMEM25, TMEM94, TNFRSF25, TPRKB, TRAPPC11, TRAPPC12, TRIM39, TRIM8, TRMT10B, TSC2, TSEN15, TSGA10, TTPAL, TUT4, UNG, USP48, VEZT, WDR83, WDR90, WDTC1, WNK2, WRAP53, XRN1, ZDHHC14, ZFAND2A, ZFYVE19, ZGPAT, ZNF133, ZNF18, ZNF180, ZNF23, ZNF232, ZNF433, ZNF462
Column: can-25-4971_table_s18_suppst18.xlsx-sgSRRM2_1-A3SS_MATS_JC-GeneID

Genes (225): ABCF3, ABHD11, ABTB1, ACIN1, ACOT8, ACTB, ADSS1, AFF1, AIRIM, ALAS1, ALKBH1, ALKBH6, ANKHD1, ANKRD13D, AP1G2, APLP1, APPL2, ARID3B, ATF6B, ATP11A, AURKB, BCLAF1, BOLA2-SMG1P6, BSDC1, C1orf159, C2CD2L, CAMTA2, CARF, CCDC150, CCDC78, CD151, CD58, CDC16, CDKN3, CKMT1B, CLASP1, CNKSR1, CNOT3, CPLANE1, CPSF4, CRTC2, CTNNB1, DCAF11, DCAF4, DCXR, DDX19A, DDX3X, DEF8, DENND4A, DFFB, DHPS, DMKN, DMPK, DNASE1, DNM1, DPH7, EIF2B4, EIF4A1, ELMO2, EMC9, EP400, ERI2, ERI3, ESRP2, EXOC7, FANCI, FBXL6, FCSK, FOSL2, FUZ, G3BP1, GGA3, GLI4, GORASP1, GPATCH4, GPHRA, GPHRB, GRIP1, GSS, HERC4, HM13, HMG20B, HNRNPC, HPS4, HRAS, HROB, IGSF8, INO80E, INPP5K, IRF3, ISG20, ISYNA1, KCTD15, KDM5B, KIF20B, LMBR1, MAN2A2, MAN2C1, MAPK10, MATK, MCM8, MED6, METTL17, METTL5, MIF4GD, MNMIP1, MOK, MORF4L2, MOV10, MPND, MPPE1, MPV17, MRPS22, MSH5, MUC1, MUTYH, MVD, MYB, MYO19, NADSYN1, NAT9, NCKAP5L, NECAP1, NFKB1, NOC2L, NR1H3, NR4A2, NUP107, NUP188, NUP214, PAAF1, PAM16, PDXDC1, PER3, PGAP2, PHF23, PIERCE1, PIGT, PLAGL1, PLCD4, PLEKHA6, PLXNB2, PPOX, PPP2R2D, PPP4C, PPP6R3, PRXL2B, PTMS, RAB40C, RABL2B, RABL6, RBM39, RFC1, RIC8A, RPAIN, RPS15, RSRC2, RSRP1, RTEL1, RUSC1, SARM1, SBF1, SCAMP5, SDHA, SEMA4A, SEMA4C, SF1, SLC12A9, SLC25A39, SLC25A43, SLC2A11, SLC4A8, SMARCA4, SNX5, SPAG5, SPAG7, SPCS2, ST6GALNAC4, ST6GALNAC6, SUPT20H, TARDBP, TBCE, TCF3, TCTN1, TDRD3, TENT2, TFIP11, TGFBI, THADA, TM7SF2, TMEM184A, TMEM25, TMEM94, TNFRSF25, TPRKB, TRAPPC11, TRAPPC12, TRIM39, TRIM8, TRMT10B, TSC2, TSEN15, TSGA10, TTPAL, TUT4, UNG, USP48, VEZT, WDR83, WDR90, WDTC1, WNK2, WRAP53, XRN1, ZDHHC14, ZFAND2A, ZFYVE19, ZGPAT, ZNF133, ZNF18, ZNF180, ZNF23, ZNF232, ZNF433, ZNF462
Column: can-25-4971_table_s18_suppst18.xlsx-sgSRRM2_1-A3SS_MATS_JC-geneSymbol

Genes (127): ABHD11, ACY1, ADARB1, AKT2, ANAPC4, ARFIP1, ARIH2, ASAH1, ASPSCR1, ATXN2L, BCS1L, BEND7, BLTP2, BLVRB, BRCA1, BUD23, C19orf47, C2CD5, CACNA1H, CAMK2D, CAPN10, CARD14, CARD19, CCNL1, CD151, CDK11A, CDKN1C, CHCHD7, COMMD4, CPNE1, CPSF7, CYB5R5, DAG1, DVL1, EIF3K, ENY2, ESRP2, ESYT3, FAM193B, FAM219A, FIGNL1, FKBP10, FSD1, FUZ, GAA, GATD1, GCDH, GEMIN8, GLOD4, GOLGA1, GOLGB1, HAUS1, HEMK1, HNRNPH1, IFI6, ILKAP, IRAK4, LYSMD4, MALT1, MARF1, MATR3, MKNK1, MMS19, MRPL21, MRTFB, NADK, NCBP3, NECAB3, NPEPPS, OCIAD1, ODF2, PARK7, PCBP3, PDCD6, PFDN5, PIGA, PIGG, PLCD1, PLD3, PNPO, POLD1, PRC1, PRRT2, PRSS22, RABL2B, RACK1, RBM3, RDH11, RETSAT, RNF123, RPL7L1, RPS12, RREB1, RWDD3, SELENBP1, SHANK2, SLC50A1, SMIM29, SPINT1, SRSF5, ST7, STARD3, STRADA, STX16, SUV39H2, SVIL, TAFAZZIN, TANGO2, TARDBP, TCF25, TGFBI, THAP5, THBS3, TMEM126B, TNS2, TOP6BL, TRAPPC4, TROAP, TSEN15, UBE2V1, USP48, VMO1, WDR73, WDR90, YIPF3, ZGPAT, ZHX3
Column: can-25-4971_table_s18_suppst18.xlsx-sgSRRM2_1-A5SS_MATS_JC-GeneID

Genes (126): ABHD11, ACY1, ADARB1, AKT2, ANAPC4, ARFIP1, ARIH2, ASAH1, ASPSCR1, ATXN2L, BCS1L, BEND7, BLTP2, BLVRB, BRCA1, BUD23, C19orf47, C2CD5, CACNA1H, CAMK2D, CAPN10, CARD14, CARD19, CCNL1, CD151, CDK11A, CDKN1C, CHCHD7, COMMD4, CPNE1, CPSF7, CYB5R5, DAG1, DVL1, EIF3K, ENY2, ESRP2, ESYT3, FAM193B, FAM219A, FIGNL1, FKBP10, FSD1, FUZ, GAA, GATD1, GCDH, GEMIN8, GLOD4, GOLGA1, GOLGB1, HAUS1, HEMK1, HNRNPH1, IFI6, ILKAP, IRAK4, LYSMD4, MALT1, MARF1, MATR3, MKNK1, MMS19, MRPL21, MRTFB, NADK, NCBP3, NECAB3, NPEPPS, OCIAD1, ODF2, PARK7, PCBP3, PDCD6, PFDN5, PIGA, PIGG, PLCD1, PLD3, PNPO, POLD1, PRC1, PRRT2, PRSS22, RABL2B, RACK1, RBM3, RDH11, RETSAT, RNF123, RPL7L1, RPS12, RREB1, RWDD3, SELENBP1, SHANK2, SLC50A1, SMIM29, SPINT1, SRSF5, ST7, STARD3, STRADA, STX16, SUV39H2, SVIL, TANGO2, TARDBP, TCF25, TGFBI, THAP5, THBS3, TMEM126B, TNS2, TOP6BL, TRAPPC4, TROAP, TSEN15, UBE2V1, USP48, VMO1, WDR73, WDR90, YIPF3, ZGPAT, ZHX3
Column: can-25-4971_table_s18_suppst18.xlsx-sgSRRM2_1-A5SS_MATS_JC-geneSymbol

Genes (72): ADGRB2, ANKRD36, ANO10, ANXA2, ARHGAP4, ASIC3, ATL2, BCAS3, BORA, BRD10, CAMKK2, CD99L2, CDH26, CENPH, CFAP92, CLN6, COL5A1, COPE, CTBP2, DCUN1D4, DENND10, DHDDS, DLG1, DMKN, DNM1L, ELMOD3, EPB41, EXOC7, FAHD2B, GRB10, GTF2H3, GTF2I, GTF2IRD2B, GTF3C4, KDM6A, KLC1, KLHL8, LMBR1, MALT1, MLPH, NAA16, NBPF1, NEBL, NFATC4, NUDT7, OSER1, PPP6R3, PRP4K, PTK2, RPL21, SLC2A11, SOS1, SPG7, SPINT1, SRCIN1, ST3GAL3, ST7L, STPG1, STRADA, SUGP1, TMEM161A, TRIT1, TROAP, TSC22D4, TVP23C-CDRT4, UACA, VTCN1, WDHD1, WNK2, ZC3H14, ZMYND8, ZNG1A
Column: can-25-4971_table_s18_suppst18.xlsx-sgSRRM2_1-MXE_MATS_JC-GeneID; can-25-4971_table_s18_suppst18.xlsx-sgSRRM2_1-MXE_MATS_JC-geneSymbol

Genes (167): ABCA2, ABCC8, ABHD14A-ACY1, ABTB1, ACCS, ACTB, ADARB1, ADD1, AFTPH, ALDH3B1, ALS2CL, AMBRA1, AP1G2, ARHGAP33, ARHGEF4, ATP13A1, ATP5F1D, ATP6V0B, ATXN2L, AUP1, BAP1, BBS2, BCL2L11, BHLHE40, CARS2, CDCA2, CDIPT, CFAP119, CLIC3, CLK1, CNOT3, COG4, CORO1A, CPSF7, CYB5R1, DCXR, DDB2, DDX24, DDX3X, DDX41, DDX52, DNAJC11, EIF2B4, EIF2B5, ELAC2, ELMO2, ENOSF1, ERBB3, ESRP2, ESYT1, ESYT3, FBF1, GALT, GGA3, GPATCH4, GPS2, GRK2, HEMK1, HFE, HMBS, HMG20B, IFT80, ITGA3, JUP, KDM2B, KIF22, KMT5C, KRIT1, KRTCAP2, L3MBTL1, LAT, LLGL2, LOC102724594, LRP1, MAGED1, MAMDC4, MAN2C1, MAP3K14, MATR3, MCOLN1, MECR, MED12, METTL17, MLX, MLXIP, MMS22L, MTO1, NAT9, NCK1, NDRG2, NDUFB10, NECAP1, NF2, NFATC4, NOL3, NPRL2, NR2C2, OBSL1, ORMDL1, PCIF1, PCYT1A, PDIA2, PFDN5, PIDD1, PILRB, PIP5KL1, PLEKHG4, PLEKHJ1, PLK3, PLSCR3, PPIE, PSMB4, QARS1, RAD52, RASAL1, RBM5, RHBDF2, RHPN1, RNF167, RPAP1, RPL18, RPL38, RPS15, RPS17, RPS6KL1, RSRC2, RUSC1, SEC24C, SH3BP2, SH3TC2, SHMT2, SLC25A1, SLC2A11, SLC2A4RG, SMOX, SMUG1, SPOCD1, ST3GAL1, STRADA, STX10, SUPT7L, TCAIM, TCF3, TECR, THOC6, TJAP1, TJP2, TMEM191B, TPM1, TRAPPC6B, TRIM27, TRMT112, TROAP, TSPAN4, TTLL3, U2AF1L4, UBXN1, ULK3, UNC119, UNC13D, URM1, USP11, WAC, WDR73, ZG16B, ZGPAT, ZSCAN25
Column: can-25-4971_table_s18_suppst18.xlsx-sgSRRM2_1-RI_MATS_JC-GeneID

Genes (167): ABCA2, ABCC8, ABHD14A-ACY1, ABTB1, ACCS, ACTB, ADARB1, ADD1, AFTPH, ALDH3B1, ALS2CL, AMBRA1, AP1G2, ARHGAP33, ARHGEF4, ATP13A1, ATP5F1D, ATP6V0B, ATXN2L, AUP1, BAP1, BBS2, BCL2L11, BHLHE40, CARS2, CDCA2, CDIPT, CFAP119, CLIC3, CLK1, CNOT3, COG4, CORO1A, CPSF7, CYB5R1, DCXR, DDB2, DDX24, DDX3X, DDX41, DDX52, DNAJC11, EIF2B4, EIF2B5, ELAC2, ELMO2, ENOSF1, ERBB3, ESRP2, ESYT1, ESYT3, FBF1, GALT, GGA3, GPATCH4, GPS2, GRK2, HEMK1, HFE, HMBS, HMG20B, IFT80, ITGA3, JUP, KDM2B, KIF22, KMT5C, KRIT1, KRTCAP2, L3MBTL1, LAT, LLGL2, LOC102724594, LRP1, MAGED1, MAMDC4, MAN2C1, MAP3K14, MATR3, MCOLN1, MECR, MED12, METTL17, MLX, MLXIP, MMS22L, MTO1, NAT9, NCK1, NDRG2, NDUFB10, NECAP1, NF2, NFATC4, NOL3, NOX5, NPRL2, NR2C2, OBSL1, ORMDL1, PCIF1, PCYT1A, PDIA2, PFDN5, PIDD1, PILRB, PIP5KL1, PLEKHG4, PLEKHJ1, PLK3, PLSCR3, PPIE, PSMB4, RAD52, RASAL1, RBM5, RHBDF2, RHPN1, RNF167, RPAP1, RPL18, RPL38, RPS15, RPS17, RPS6KL1, RSRC2, RUSC1, SEC24C, SH3BP2, SH3TC2, SHMT2, SLC25A1, SLC2A11, SLC2A4RG, SMOX, SMUG1, SPOCD1, ST3GAL1, STRADA, STX10, SUPT7L, TCAIM, TCF3, TECR, THOC6, TJAP1, TJP2, TMEM191B, TPM1, TRAPPC6B, TRIM27, TRMT112, TROAP, TSPAN4, TTLL3, U2AF1L4, UBXN1, ULK3, UNC119, UNC13D, URM1, USP11, WAC, WDR73, ZG16B, ZGPAT, ZSCAN25
Column: can-25-4971_table_s18_suppst18.xlsx-sgSRRM2_1-RI_MATS_JC-geneSymbol

Genes (1141): AAMDC, AASDH, ABCA5, ABCB6, ABCD4, ABHD11, ABTB1, ACACA, ACAD10, ACD, ACSF2, ACTR10, ADAM10, ADAM22, ADAM9, ADCK5, ADCY1, ADCY3, ADCY7, ADCY9, ADD3, ADGRB1, ADGRB2, ADGRG5, ADGRL1, ADPGK, AFF4, AFMID, AGBL2, AGO1, AGRN, AKAP9, AKR1E2, AKT2, ALDH5A1, ALG2, ALKBH3, ALS2, ALS2CL, AMD1, AMN1, AMPD2, ANAPC10, ANAPC11, ANGEL2, ANKRD10, ANKRD13D, ANKRD16, ANKRD36, ANKRD46, ANO10, ANXA11, ANXA2, AP2M1, AP4M1, APBB2, ARB2A, ARFGEF2, ARHGEF1, ARHGEF25, ARHGEF26, ARID2, ARID4B, ARL13B, ARMC6, ARRB1, ARRB2, ARVCF, ASAH1, ASAH2B, ASAP2, ASB1, ASCC2, ASIC1, ASPH, ASXL1, ATAD2B, ATE1, ATF2, ATG13, ATG4B, ATG7, ATG9A, ATL2, ATP11A, ATP2A3, ATP2C2, ATP5ME, ATP6V1H, ATP7B, ATXN2L, ATXN3, AURKA, AXIN2, B3GALNT1, B4GALNT1, B4GALT4, BACC1, BANP, BBC3, BBS4, BCLAF1, BFAR, BICDL1, BKGD, BLOC1S6, BLTP1, BLTP2, BMP1, BNIP2, BOK, BORA, BRAP, BRD4, BRF1, BROX, BRSK2, BRWD1, BSCL2, BTBD10, BTBD9, BTN2A1, BUD13, C1orf159, C2, C21orf58, C2CD2L, C2CD5, C6orf136, CALHM2, CALML4, CAMK2B, CAMSAP1, CANT1, CAPN10, CARD19, CARF, CARM1, CARMIL2, CCDC122, CCDC125, CCDC15, CCDC150, CCDC170, CCDC78, CCDC9, CCDC90B, CCDC91, CCNB1, CCNB1IP1, CCNY, CD44, CDC14B, CDC7, CDCA3, CDCA7, CDK10, CDK11A, CDK11B, CDK19, CDK7, CDKAL1, CDKN3, CDS1, CELF1, CENPX, CEP164, CEP192, CEP20, CEP72, CEP76, CEP89, CERCAM, CERT1, CFAP44, CFAP92, CFDP1, CHCHD7, CHD1L, CHD8, CHEK2, CHFR, CHMP3, CHN1, CHP1, CHPF2, CHRAC1, CIPC, CKAP2L, CLASP1, CLK2, CLN3, CNIH4, CNKSR1, CNNM2, CNOT10, CNOT2, CNOT6, COA8, COBL, COG3, COMMD4, COPB2, COPE, COPG1, COPS3, COPS7A, COX7A2, CPLANE1, CPNE1, CRACD, CREBBP, CRELD1, CREM, CRIM1, CROCC, CRTC1, CRTC2, CS, CSAD, CSNK1D, CSNK1E, CTBP2, CTC1, CTNND1, CTSB, CXXC5, CYP4F11, D2HGDH, DAGLA, DALRD3, DBI, DCAF16, DCAF17, DCAKD, DCST2, DCTN2, DCUN1D4, DCXR, DDHD2, DDR1, DDX3X, DDX5, DDX52, DECR1, DEK, DENND10, DENND1B, DFFB, DGAT1, DGUOK, DHDDS, DHPS, DHRS12, DLGAP5, DMAC2, DMAC2L, DMKN, DMTF1, DMXL1, DMXL2, DNAJB4, DNAJC16, DNAJC22, DNAJC27, DNASE1, DNM1, DOCK6, DOCK7, DOCK8, DOLPP1, DOP1A, DPAGT1, DPF1, DPP7, DSC2, DSTYK, DTWD1, DTX2, DUS1L, DUSP16, E4F1, EAPP, ECT2, EDRF1, EED, EEF1D, EFCAB14, EFHC1, EGFL7, EHMT1, EIF2B3, EIF4E, EIF4G1, EIF4H, ELOC, ELOVL7, EMC10, EMC2, EML2, ENDOV, ENOSF1, ENTR1, ENTREP3, EOLA2, EP300, EP400, EPB41L1, EPHB4, EPN2, ERAL1, ERBIN, ERCC1, ERCC6, ERMP1, ESR1, ETHE1, EXOC7, EXOG, EXOSC1, EYA3, FAF2, FAHD2B, FAM193B, FAM219B, FAM221A, FAM234A, FANCD2, FANCI, FBF1, FBRSL1, FBXL12, FBXO41, FCHO1, FDPS, FGFR1, FIGNL1, FIRRM, FLNA, FOXRED1, FRMD4A, FRS2, FRYL, FXR1, GAA, GAB2, GALNT10, GALNT11, GANAB, GAPVD1, GATAD2A, GATD1, GBP2, GCNT1, GFRA1, GGA1, GGT5, GIGYF2, GINS3, GIT2, GLMP, GNB2, GOLGA4, GOLGB1, GORAB, GORASP1, GPATCH2, GPATCH2L, GPHRB, GPR180, GPS1, GRAMD4, GRB10, GREB1, GRIN3B, GRIPAP1, GSN, GSTM4, GTF2H2, GTF2IRD2B, GUK1, HACD1, HACL1, HDAC10, HDAC8, HEATR3, HECTD1, HELZ, HEXD, HIKESHI, HIPK1, HMCES, HMCN1, HNRNPC, HNRNPH1, HPS4, HSCB, HSD3B7, HSF1, HSF4, HYOU1, IAH1, ICE2, IDE, IFT122, IGSF9, IKBIP, IKBKB, IL17RC, ILF3, ING5, INO80E, INPP5K, INTS4, INTS6, INTS8, IP6K2, IQCB1, IRF3, IRX4, ISYNA1, ITGA2B, ITGB1BP1, ITGB4, ITGB5, ITPA, ITPR3, ITSN2, JMJD7-PLA2G4B, JMJD8, JTB, KAT5, KATNA1, KCNAB2, KDM2B, KDM6A, KIAA0040, KIAA0825, KIAA1191, KIF12, KIF1B, KIF23, KIF24, KIF4A, KIFC3, KIZ, KLC1, KLHDC4, KLHL28, KLHL7, KLHL8, KLK8, KMT2D, KMT2E, KTN1, L3MBTL1, LAMA5, LARGE1, LARP4, LCA5L, LCMT1, LDAF1, LDAH, LETMD1, LLGL2, LMBR1, LMF2, LRP8, LRPPRC, LRR1, LRRC42, LRRC75B, LRRFIP1, LRRFIP2, LSM14A, LTBP3, LTBP4, LYPD6B, LYRM1, MAGI1, MAMDC4, MAN2A2, MAN2C1, MANBAL, MAP3K6, MAP4K2, MAPK11, MAPK15, MAPK3, MARCHF8, MARF1, MARK2, MAST2, MATCAP2, MBNL1, MBTD1, MCM3AP, MCRIP2, MCU, MDM2, MECP2, MECR, MED12L, MED15, MED30, MEF2A, MEGF6, MEGF8, MEIS3, METAP1, METTL26, METTL4, METTL6, MFF, MFSD6, MICALL2, MINDY3, MIOS, MLEC, MLH1, MLH3, MLLT10, MLPH, MMAB, MMS19, MMS22L, MNMIP1, MOCS1, MORN1, MORN4, MOSPD1, MPDU1, MPDZ, MPHOSPH9, MPPE1, MROH6, MRPL55, MRPS15, MRPS28, MSANTD3, MST1R, MTCH2, MTMR10, MTMR11, MTMR3, MTO1, MTRES1, MTSS1, MUC1, MVK, MYEF2, MYG1, MYH10, MYL12A, MYO1B, MYO5C, MYO9A, NAA16, NAB2, NADK, NAE1, NAP1L4, NASP, NBAS, NBDY, NBEAL2, NBPF11, NBPF12, NBPF8, NCAPD3, NCKAP5, NCKAP5L, NCOA5, NCOA6, NECAB3, NECAP1, NEDD1, NEDD4, NEDD8, NEIL2, NEK3, NEURL4, NFIX, NFXL1, NIN, NINL, NIPSNAP2, NME1-NME2, NME4, NME6, NMRAL1, NOD1, NOL6, NOM1, NPDC1, NPEPPS, NPHP4, NPIPA1, NPIPB5, NPNT, NPRL3, NQO2, NR1H3, NRDE2, NRIP1, NRSN2, NSD2, NSL1, NSUN7, NT5C2, NT5M, NUP58, NUP62, NVL, OAZ3, OCRL, ODF2L, ODR4, OGA, OGG1, OLA1, OPA1, OPHN1, OS9, OSBPL1A, OSBPL2, OSBPL8, PABPC4, PAK4, PAPOLG, PARPBP, PBRM1, PCED1A, PCGF3, PCM1, PCNP, PCNT, PCNX3, PCOLCE, PCSK7, PCYT2, PDCD10, PDPR, PDS5A, PEX16, PEX19, PFDN5, PFKL, PGS1, PHC1, PHF19, PHKA2, PHKG2, PHLPP2, PIAS2, PICALM, PIEZO1, PIF1, PIGB, PIGN, PIGQ, PIK3CB, PILRB, PISD, PITPNM2, PLAUR, PLCD4, PLD1, PLD3, PLEC, PLEKHG2, PLEKHM2, PLXNB2, PML, PNPO, POFUT2, POLD1, POLD2, POLM, POT1, PPARA, PPDPF, PPFIBP1, PPM1N, PPP1R13L, PPP1R35, PPP2R2C, PPP2R2D, PPP4R3B, PPP6R2, PPP6R3, PRDX5, PREB, PRELID2, PRG4, PRKAA1, PRKAB2, PRKAR1A, PRKD1, PRMT7, PROSER3, PRR11, PRR13, PRR14, PRR5, PRRC2A, PRRG1, PRUNE1, PSMC5, PSMD6, PTBP3, PTK2, PTPN12, PTPN13, PTPN4, PTPN6, PTPRA, PTPRS, PUS7, PVR, PWWP3A, PXMP2, PYCR1, PYROXD2, QARS1, QTMAN, RAB28, RAB4B, RABGAP1L, RABGEF1, RABL2B, RAD51AP1, RAD51C, RAD54B, RALGAPA2, RANBP17, RAPGEF2, RASSF8, RBBP4, RBBP5, RBM25, RBM4, RBM41, RBM42, RBM5, RC3H2, RCC1, RECQL, REEP4, RELCH, REPS1, RERE, RET, RETREG3, REV1, RFC2, RFC4, RFESD, RGL2, RHBDD1, RHBG, RHOBTB3, RHPN1, RILPL2, RIPOR3, RLIM, RNF13, RNF207, RNF4, RNPC3, RNPEPL1, RPL17, RPP40, RPS6KA4, RPS6KC1, RPS6KL1, RPUSD1, RTCA, RTEL1, RTF2, RWDD2B, RWDD3, RYK, S100A13, SAC3D1, SAMD10, SAPCD2, SART3, SBF2, SCAF11, SCAMP1, SCMH1, SCP2, SCRIB, SCUBE2, SCYL3, SDHAF2, SEC16A, SEC23B, SEC24B, SEC24C, SEC31A, SELENBP1, SEMA3C, SEMA4C, SEMA4D, SENP1, SENP7, SEPTIN2, SERPINH1, SETD5, SF1, SFXN2, SGCE, SGF29, SGSM2, SH3BP2, SH3D19, SH3GLB2, SHC1, SHOC2, SHROOM1, SIMC1, SIN3B, SIRT5, SIRT7, SIX5, SKP1, SLC12A4, SLC12A8, SLC12A9, SLC16A6, SLC22A17, SLC25A14, SLC25A19, SLC25A23, SLC25A26, SLC25A29, SLC25A30, SLC25A40, SLC29A2, SLC2A8, SLC35B1, SLC35B3, SLC35D4, SLC38A1, SLC39A1, SLC39A9, SLC3A2, SLC50A1, SLC67A1, SLC6A6, SLC9A7, SLC9A8, SLC9D1, SLCO4A1, SLTM, SMAD2, SMARCC2, SMARCD1, SMC3, SMC4, SMC6, SMCHD1, SMIM29, SMN2, SMPDL3A, SMYD3, SNED1, SNX14, SNX6, SNX7, SORD, SP100, SPEN, SPG11, SPG21, SPIDR, SPIN1, SPINT1, SPOP, SPOUT1, SPRING1, SPRYD7, SRCAP, SREBF1, SRP54, SRP9, SRPK2, SRRM2, SRSF10, SRSF11, SRSF7, SSBP2, SSH1, SSH3, SSR1, SSR4, SSX2IP, ST3GAL3, ST7, STAG1, STARD3, STAU1, STING1, STK25, STN1, STOML1, STPG1, STX16, SUCO, SUDS3, SUGP2, SULF1, SULT1A3, SUMF2, SUMO1, SUN1, SUPT3H, SUSD4, SYNE1, SYT1, SYT10, TADA2A, TAF2, TAF6L, TANGO2, TANK, TARBP2, TARS2, TASOR, TASOR2, TAX1BP3, TBC1D10B, TBC1D15, TBC1D31, TBC1D5, TBC1D8, TBC1D9B, TBCD, TBL1XR1, TCAF1, TCEA1, TCEA2, TCF25, TCF7L2, TCTN3, TDP1, TELO2, TENT2, TESC, TEX14, TEX264, TEX9, THNSL2, THRAP3, TIMM17B, TIMM23, TIMM50, TIMMDC1, TLE2, TLK1, TM7SF2, TM7SF3, TMC4, TMC6, TMCC1, TMCO4, TMEM106C, TMEM116, TMEM126B, TMEM129, TMEM141, TMEM150A, TMEM161B, TMEM179B, TMEM214, TMEM219, TMEM230, TMEM260, TMEM39A, TMEM44, TMEM51, TMEM53, TMEM62, TMEM87B, TMEM94, TNFRSF12A, TNFRSF18, TNFRSF25, TNK2, TNNT1, TNRC18, TNS2, TOLLIP, TOM1L2, TOP1MT, TOP2B, TOP6BL, TP53BP2, TPCN2, TPD52L1, TPTE, TRAF3, TRAPPC1, TRAPPC6A, TRAPPC8, TRDMT1, TRIM27, TRIP11, TRIT1, TRMT1, TRMT13, TROAP, TRPS1, TRPT1, TSC22D4, TSG101, TSLIG1, TSN, TSPAN5, TSSC4, TTC13, TTC23, TTLL3, TUBD1, TVP23C-CDRT4, TXNDC11, TXNL4A, TYK2, U2AF2, UBA2, UBE2B, UBE2C, UBE2K, UBE2Q2, UBE2S, UBE2V1, UBE3A, UBL7, UBR3, UBR5, UBXN11, UCHL5, UEVLD, UGDH, ULK2, UNK, URB2, UROS, USO1, USP33, USP37, USP39, USP4, VAPB, VAX2, VEZT, VIPAS39, VPS54, VSIG10, VTA1, WBP1, WDFY3, WDR18, WDR20, WDR37, WDR41, WDR77, WDR90, WNK2, WNT10B, WNT7B, WWP2, XIAP, XKR8, XPO4, XPOT, XRRA1, YAP1, YDJC, YIPF3, YKT6, YY1AP1, ZBTB35, ZBTB44, ZBTB7B, ZC3H14, ZC3H4, ZCCHC7, ZCWPW1, ZDHHC16, ZDHHC17, ZDHHC23, ZFAND1, ZFAND3, ZFYVE16, ZFYVE21, ZGRF1, ZMAT3, ZMIZ1, ZMYM4, ZNF107, ZNF114, ZNF138, ZNF182, ZNF184, ZNF189, ZNF26, ZNF260, ZNF28, ZNF326, ZNF329, ZNF367, ZNF383, ZNF417, ZNF433, ZNF44, ZNF567, ZNF587B, ZNF620, ZNF627, ZNF638, ZNF639, ZNF652, ZNF654, ZNF664, ZNF680, ZNF688, ZNF692, ZNF706, ZNF708, ZNF749, ZNF766, ZNF845, ZNF875, ZNG1A, ZNG1B, ZSCAN21, ZSWIM7, ZW10
Column: can-25-4971_table_s18_suppst18.xlsx-sgSRRM2_1-SE_MATS_JC-GeneID

Paper: PMC13669733 (part 14 of 16)
